Paper: PMC10529557 (part 1 of 2)
Gene lists read by software from the paper's tables and supplementary files (Rummagene). Names were converted to human gene symbols, whatever the organism studied; row order is not kept.

Column: pone.0291311.s017.csv--Symbol
Caption: ACAD10 (rs35753710, rs75655687), CCDC135 (rs58373934), PIGN (rs9320001), MAML3 (rs115394118), and MEGF10 (rs17164935) are tolerated (**S11 Table**)  Consequences of SNPs associated with epithelial damage.(CSV)  Click here for additional data file
Genes (219): AATF, ABCB4, ABTB2, ABTB3, ACACA, ACAD10, ACOXL, ADAM22, ADAMTS17, ADAMTS9, ADCYAP1R1, ADGB, ADGRA3, AGAP1, AHCYL2, AK4, ALCAM, ALDH2, AMPH, ANKRD17, ANO3, AOAH, ARFIP1, ARHGAP8, ARMH1, ARSA, ATF7IP2, ATP10B, ATP6V1C2, BCAT1, BNC2, BRAP, C1orf21, C9orf153, CACNA1B, CACNA1S, CACNA2D3, CAMK1D, CAMK4, CATSPERE, CCDC12, CCDC122, CD6, CDH12, CDH23, CEACAM21, CES5A, CHRNA1, CHRNB4, CLMB, CNGB1, CNTLN, CNTN5, CNTNAP5, COL21A1, COL22A1, COL4A1, COMMD10, COQ2, CPLANE1, CRACR2A, CRCP, CROT, CTNND2, CTR9, DAGLB, DCLK2, DLG2, DLGAP1, DMTF1, DNAJC5B, DNAJC6, DRC7, DYNC1H1, EHMT1, EIF2B5, EML6, ERC2, EYS, FAM167A, FHDC1, FIBCD1, FIGN, FMN1, FMNL3, FOXP1, FRMPD1, FSD1L, FUT4, GALNT6, GDA, GFRAL, GRID1, HECTD4, HECW1, HIVEP3, ITPR1, JAZF1, KCNMA1, KCTD7, KIRREL1, KSR2, L3MBTL4, LACC1, LAMP1, LDB2, LRMDA, LRP1B, LRRC23, LRRTM4, LTBR, MACROD2, MAML3, MAPKAPK5, MAST4, MCOLN2, MEGF10, MFGE8, MGST2, MLIP, MSRA, MTAP, MTERF2, MYBPC1, MYO1E, MYO5B, MYPN, NAA25, NAP1L1, NF1, NFIA, NKX2-4, NUP155, NUP37, NWD2, OCA2, OPCML, OPTN, PARPBP, PAX7, PBX1, PDIA5, PIGN, PIGP, PIWIL4, PLCB1, PLEKHH2, POLR1D, POU2AF1, PPAT, PRKAG2, PRKCH, PRKD1, PRR5-ARHGAP8, PRRX2, PSG9, PTPRD, PTPRQ, RAB11FIP3, RABGEF1, RARB, RBFOX1, REEP4, RNF166, RNF24, RPL28, RPS5, RRP7A, RSPH1, SAR1A, SBNO2, SCMH1, SCNN1A, SCUBE1, SEL1L2, SETBP1, SGCZ, SH2B3, SH3PXD2A, SH3RF2, SH3TC1, SLC47A1, SORCS3, SRP72, SYNE3, TAFA2, TBC1D32, TBC1D9, TEAD1, TEAD4, TENT5A, TET1, TFDP2, THSD4, TMBIM6, TMEM116, TMEM117, TMEM236, TMEM263, TNIP1, TPST1, TRAFD1, TRPM3, TRPS1, TSNAX, TTC23L, TTC3, TUBGCP3, TUFT1, UBE2K, UBE2S, VKORC1L1, VWA8, WASHC3, WDR70, WWOX, ZFAT, ZNF169, ZNF22

Column: pone.0291311.s017.csv--Gene
Genes (217): ABCB4, ABTB2, ABTB3, ACAD10, ACOXL, ADAM22, ADAMTS17, ADAMTS9, ADCYAP1R1, ADGB, ADGRA3, AGAP1, AHCYL2, AK4, ALCAM, ALDH2, AMPH, ANKRD17, ANO3, AOAH, ARFIP1, ARHGAP8, ARMH1, ARSA, ATF7IP2, ATP10B, ATP6V1C2, BCAT1, BNC2, BRAP, C1orf21, C9orf153, CACNA1B, CACNA1S, CACNA2D3, CAMK1D, CAMK4, CATSPERE, CCDC12, CCDC122, CD6, CDH12, CDH23, CEACAM21, CES5A, CHRNA1, CHRNB4, CLMB, CNGB1, CNTLN, CNTN5, CNTNAP5, COL21A1, COL22A1, COL4A1, COMMD10, COQ2, CPLANE1, CRACR2A, CRCP, CROT, CTNND2, CTR9, DAGLB, DCLK2, DLG2, DLGAP1, DMTF1, DNAJC5B, DNAJC6, DRC7, DYNC1H1, EHMT1, EIF2B5, EML6, ERC2, EYS, FAM167A, FHDC1, FIBCD1, FIGN, FMN1, FMNL3, FOXP1, FRMPD1, FSD1L, FUT4, GALNT6, GDA, GFRAL, GRID1, HECTD4, HECW1, HIVEP3, ITPR1, JAZF1, KCNMA1, KCTD7, KIRREL1, KSR2, L3MBTL4, LACC1, LAMP1, LDB2, LRMDA, LRP1B, LRRC23, LRRTM4, LTBR, MACROD2, MAML3, MAPKAPK5, MAST4, MCOLN2, MEGF10, MFGE8, MGST2, MLIP, MSRA, MTAP, MTERF2, MYBPC1, MYO1E, MYO5B, MYPN, NAA25, NAP1L1, NF1, NFIA, NKX2-4, NUP155, NUP37, NWD2, OCA2, OPCML, OPTN, PARPBP, PAX7, PBX1, PDIA5, PIGN, PIGP, PIWIL4, PLCB1, PLEKHH2, POLR1D, POU2AF1, PPAT, PRKAG2, PRKCH, PRKD1, PRR5-ARHGAP8, PRRX2, PSG9, PTPRD, PTPRQ, RAB11FIP3, RABGEF1, RARB, RBFOX1, REEP4, RNF166, RNF225, RNF24, RPL28, RPS5, RRP7A, RSPH1, SAR1A, SBNO2, SCMH1, SCNN1A, SCUBE1, SEL1L2, SETBP1, SGCZ, SH2B3, SH3PXD2A, SH3RF2, SH3TC1, SLC47A1, SORCS3, SRP72, SYNE3, TAFA2, TBC1D32, TBC1D9, TEAD1, TEAD4, TENT5A, TET1, TFDP2, THSD4, TMBIM6, TMEM116, TMEM117, TMEM263, TNIP1, TPST1, TRAFD1, TRPM3, TRPS1, TSNAX, TTC23L, TTC3, TUBGCP3, TUFT1, UBE2K, UBE2S, VKORC1L1, VWA8, WASHC3, WDR70, WWOX, ZFAT, ZNF169, ZNF22

Column: pone.0291311.s014.csv--Genes_within_50kb
Caption: associated with biomarkers of inflammation (faecal myeloperoxidase and calprotectin) in this cohort (P <0.001) (**S8 Table**)  Summary of regression analysis of SNPs present and level of inflammation.This table includes genes nearest to SNPs.(CSV)  Click here for additional data file
Genes (321): ABCA3, ABCC4, ACSL1, ADAM12, ADAMTSL1, ADCY9, ADGB, ADTRP, AIG1, AK5, AKAP12, ALKBH8, ALMS1, ANO3, ANTXR2, AOAH, AOPEP, APBB2, AQP6, ARHGAP15, ARHGAP18, ATP10B, ATP9A, ATRNL1, ATXN1, B4GALT6, BANK1, BCL2L11, BLOC1S5, BRD4, BRD7, C13orf42, C8B, CACNA1C, CACNA1E, CARMIL1, CCDC3, CCDC88B, CDC7, CDH23, CDH4, CDHR3, CEMIP2, CFL1, CHD7, CHD8, CHMP4B, CLIC6, CLIP1, CNTNAP2, COL22A1, COL28A1, COL4A3, COL5A1, COL5A2, COL9A2, COMMD2, CREB5, CRTAC1, CSGALNACT1, CSMD1, CSNK1E, CTNNA2, CXCL12, DAAM2, DCC, DCHS2, DDAH1, DGKB, DGKH, DIAPH3, DIPK1C, DLG1, DLG2, DLGAP1, DNASE1L3, DPP6, DPY19L3, DSCAML1, DZANK1, EBF1, ECT2L, EIF2B5, ELMO1, ENPEP, ENTPD1, EPB41L4B, EPHA10, EPHB1, ERGIC1, EYA1, EYS, FAM124B, FBXL7, FBXO31, FGD3, FGF14, FHIT, FNDC1, FOXF2, GALNS, GALNT16, GALP, GAREM1, GLIS3, GM2A, GPA33, GPC6, GRID1, GRIK2, GRIN1, H1-8, HARS1, HBG2, HDAC4, HDGF, HEBP1, HNRNPR, HPSE2, HS3ST4, HTR4, IFT122, IL26, INPP5D, ITGAE, ITGB1, KCNE4, KCNH5, KCNMA1, KCTD7, KDM4B, KHDRBS3, KIAA1549, KIF26B, KIZ, KLK12, KRT15, LAMA2, LAMB1, LBP, LDB2, LEMD1, LGR6, LINGO2, LMBRD1, LMO2, LPIN1, LSAMP, LUZP2, MAN1A1, MAP2K4, MAP3K21, MARK3, MARK4, MB21D2, MBTPS1, MCF2L, METTL3, MFAP3L, MGAT5, MIPOL1, MITF, MKX, MMP17, MOGAT1, MPHOSPH9, MPPE1, MRPL27, MTMR14, MYO3B, MYO5B, NAA60, NAALADL2, NAPB, NAV3, NCKAP5, NDE1, NDRG2, NEBL, NEDD9, NETO1, NLRP3, NOL10, NPAS3, NR3C2, NSG2, NSMCE4A, OAF, ODAD2, OLFM3, OPCML, OR5AU1, OR5V1, OSBPL6, PAK4, PAPPA2, PATL2, PCED1B, PDE3A, PDE4D, PDE8B, PDHB, PDIA5, PIAS1, PLAGL1, PLCB1, PLCH2, PLCXD2, PLXNA4, PLXND1, POLR2M, POPDC3, POSTN, PPP2R2A, PPT2, PRAG1, PRIMA1, PRKAG2, PRKCQ, PRRT1, PSME4, PTPRD, PTPRG, PXK, RAB2B, RAB7A, RABEP1, RAI1, RAPGEF4, RASGRF2, RBFOX1, RBMS3, RCSD1, RELN, RFLNA, RGS6, RGS7, RGS7BP, RHO, RIN2, RNF11, ROBO2, RORA, ROS1, RPN2, RTN1, RUNX1, RUNX2, RYR3, SALL2, SCFD2, SDK1, SDK2, SEMA6D, SESTD1, SGCZ, SH3GL3, SHC3, SHPK, SLAMF1, SLC17A1, SLC25A26, SLC25A48, SLC37A3, SLC7A11, SLC9C2, SLCO6A1, SNCB, SPHKAP, SPNS3, SPRING1, SPTAN1, SSH1, ST8SIA1, STAU2, STK4, STRIP1, STUM, SULT2B1, SUPT3H, TAF3, TAF5, TCAIM, TEF, THSD4, TMEM132B, TMEM132C, TMEM232, TMEM248, TNK2, TNR, TNS3, TOPAZ1, TOX4, TPO, TRDN, TRHDE, TRMT11, TSHZ2, TTC39A, UBASH3A, UBE2D2, UBR4, UNC5C, UNC79, URAD, USH2A, USP46, VSTM1, VWA8, WDFY2, WDR64, XDH, XIRP2, XYLT1, ZBTB20, ZKSCAN4, ZMAT2, ZNF236, ZNF551, ZNF804A

Column: pone.0291311.s008.csv--Symbol
Caption: possible consequences of these SNPs showed 264 consequences with the majority in intronic regions (**S2 Table**)  Predicted functional consequences of SNPs associated with stunting.(CSV)  Click here for additional data file
Genes (77): ABCA4, ADAMTSL1, AGBL1, ANO5, APOBEC1, ARHGAP22, ATRN, BTC, C10orf90, C16orf95, C1orf210, CAMKMT, CDH12, CFAP44, CFAP61, CORO7, CORO7-PAM16, CTRC, CUX1, CYYR1, DACT2, DGKI, DLGAP2, DNAH9, ERICH1, F13A1, FAM171B, FRMD5, GPATCH2L, GRID2, HPSE, ICA1, IGFBP2, KCNC1, LANCL1, LRRIQ3, MORC2, MRPS27, NALCN, NREP, NT5DC4, NTNG1, PARVA, PFKFB2, PLCH1, PPARGC1A, PRKG2, PRRX1, RBFOX1, RNF150, RNF220, ROBO2, ROR1, RPS6KA2, RTN4, SH2D7, SHLD1, SIDT1, SIN3B, SLC36A2, SPMAP1, SRGAP3, TBC1D2B, TENM3, TGM3, TLN2, TMEM178B, TMEM232, TPD52, TRIL, TTC12, VASN, VPS13D, WDR49, WWOX, YOD1, ZNF665

Column: pone.0291311.s008.csv--Gene
Genes (74): ABCA4, ADAMTSL1, ANO5, APOBEC1, ARHGAP22, ATRN, BTC, C10orf90, C16orf95, C1orf210, CAMKMT, CDH12, CFAP44, CFAP61, CORO7, CORO7-PAM16, CTRC, CUX1, CYYR1, DACT2, DGKI, DNAH9, ERICH1, F13A1, FAM171B, FRMD5, GPATCH2L, GRID2, HPSE, ICA1, IGFBP2, KCNC1, LANCL1, LRRIQ3, MORC2, MRPS27, NALCN, NREP, NT5DC4, NTNG1, PARVA, PFKFB2, PLCH1, PPARGC1A, PRKG2, PRRX1, RBFOX1, RNF150, RNF220, ROBO2, ROR1, RPS6KA2, RTN4, SH2D7, SHLD1, SIDT1, SIN3B, SLC36A2, SRGAP3, TBC1D2B, TENM3, TGM3, TLN2, TMEM178B, TMEM232, TPD52, TRIL, TTC12, VASN, VPS13D, WDR49, WWOX, YOD1, ZNF665

Column: pone.0291311.s013.csv--Genes
Caption: with increasing LBP levels has previously been associated with gastroesophageal reflux in European populations (**S7 Table**)  Summary cross trait analysis for SNPs associated with enteropathy at p<1e-3.All traits shown in this table had associations of p<1e-8.(CSV)  Click here for additional data file
Genes (20): ADTRP, BCL2L11, CARMIL1, CDK2AP1, CHRNA3, COPZ1, DMTF1, ELMO1, KLF12, LBP, MEGF10, MTAP, NAP1L1, NXPH1, OPTN, POU3F2, SLC2A9, TECRL, TTC7B, VWA8

Column: pone.0291311.s015.csv--Symbol
Caption: in the coding region of TESPAS1 (rs997173), and ORV51 (rs6930033) and 13 non-synonymous variants (**S9 Table**)  Consequences of SNPs associated with inflammation markers.(CSV)  Click here for additional data file
Genes (367): ABCA3, ABCC4, ACOXL, ACSL1, ADAM12, ADAMTSL1, ADCY9, ADGB, ADTRP, AFAP1L2, AHDC1, AIG1, AK5, AKAP12, ALKBH8, ALMS1, ANK2, ANO3, ANTXR2, AOAH, AOPEP, APBB2, AQP6, ARHGAP15, ARHGAP18, ATP10B, ATP9A, ATRNL1, ATXN1, B4GALT6, BANK1, BCL2L11, BLOC1S5, BMAL2, BRD4, BRD7, C13orf42, C8B, CACNA1C, CACNA1E, CAPN9, CARMIL1, CCDC3, CCDC88B, CDC7, CDH23, CDH4, CDHR3, CDK2AP1, CDYL2, CEMIP2, CFL1, CHD7, CHD8, CHMP4B, CLIC6, CLIP1, CNOT3, CNTNAP2, COL22A1, COL28A1, COL4A3, COL5A1, COL5A2, COL9A2, COMMD1, COMMD2, COPZ1, CREB5, CRPPA, CRTAC1, CSGALNACT1, CSMD1, CSNK1E, CTNNA2, CXCL12, DAAM2, DCC, DCHS2, DDAH1, DGKB, DGKH, DIAPH3, DIPK1C, DLC1, DLG1, DLG2, DLGAP1, DNAH9, DNASE1L3, DPP6, DPY19L3, DSCAML1, DZANK1, EBF1, ECT2L, EIF2B5, ELMO1, EMC1, EME1, ENPEP, ENTPD1, EPB41L4B, EPHA10, EPHB1, ERGIC1, EYA1, EYS, FAM124B, FBXL7, FBXO31, FGD3, FGF14, FHIT, FNDC1, FOXF2, FRMD4A, GALNS, GALNT14, GALNT16, GALP, GAREM1, GLIS3, GM2A, GP2, GPA33, GPC6, GRID1, GRIK2, GRIN1, H1-8, HARS1, HARS2, HBG2, HDAC4, HDGF, HEBP1, HNRNPR, HPSE2, HS3ST4, HTR4, IFT122, IL26, INPP5D, ITGAE, ITGB1, KCNE4, KCNH5, KCNMA1, KCTD7, KDM4B, KHDRBS3, KIAA1549, KIF26B, KIZ, KLK12, KRT15, LAMA2, LAMB1, LBP, LDB2, LEMD1, LGR6, LINGO2, LMBRD1, LMO2, LPIN1, LRRC59, LSAMP, LUZP2, MAN1A1, MAP2K4, MAP3K21, MARK3, MARK4, MB21D2, MBD4, MBTPS1, MCF2L, METTL3, MFAP3L, MGAT5, MIPOL1, MITF, MKX, MMP17, MOGAT1, MPHOSPH9, MPPE1, MROH8, MRPL27, MRPS22, MTMR14, MTRFR, MUS81, MYH11, MYO3B, MYO5B, NAA60, NAALADL2, NAPB, NAV3, NCKAP5, NDE1, NDRG2, NEBL, NEDD9, NETO1, NLRP3, NOL10, NPAS3, NR3C2, NSG2, NSMCE4A, NUP88, OAF, ODAD2, OLFM3, OPCML, OR5AU1, OR5V1, OSBPL6, PAK4, PAPPA2, PATL2, PCED1B, PDE3A, PDE4D, PDE8B, PDHB, PDIA5, PHLDB2, PIAS1, PLAGL1, PLCB1, PLCH2, PLCXD2, PLXNA4, PLXND1, PNP, POLR2M, POPDC3, POSTN, PPP2R2A, PPT2, PRAG1, PRCC, PRIMA1, PRKAG2, PRKCQ, PRRT1, PSME4, PTPRD, PTPRG, PXK, RAB2B, RAB7A, RABEP1, RABGEF1, RACGAP1, RAI1, RAPGEF4, RASGRF2, RBFOX1, RBMS3, RCSD1, RELN, RFLNA, RGS6, RGS7, RGS7BP, RHO, RIN2, RNASE13, RNF11, RNF157, ROBO2, RORA, ROS1, RPN2, RTN1, RUNX1, RUNX2, RYR3, SALL2, SCFD2, SDK1, SDK2, SEMA6D, SESTD1, SGCZ, SH3GL3, SHC3, SHPK, SLAMF1, SLC17A1, SLC25A26, SLC25A48, SLC37A3, SLC7A11, SLC9C2, SLCO6A1, SNCB, SNX32, SPHKAP, SPNS3, SPRING1, SPTAN1, SSBP1, SSH1, ST8SIA1, STAU2, STK4, STRIP1, STUM, SULT2B1, SUPT3H, SUPT4H1, TAF3, TAF5, TCAIM, TEF, THSD4, TICRR, TMEM132B, TMEM132C, TMEM232, TMEM248, TNK2, TNR, TNS3, TOPAZ1, TOX4, TPO, TPPP2, TPST1, TRDN, TRHDE, TRMT11, TSC22D1, TSHZ2, TTC39A, TTN, UBASH3A, UBE2D2, UBR4, UNC5C, UNC79, URAD, USH2A, USP40, USP46, VSTM1, VWA2, VWA8, WDFY2, WDR64, XDH, XIRP2, XYLT1, ZBTB20, ZKSCAN4, ZMAT2, ZNF236, ZNF343, ZNF551, ZNF804A

Column: pone.0291311.s015.csv--Gene
Genes (365): ABCA3, ABCC4, ACOXL, ACSL1, ADAM12, ADAMTSL1, ADCY9, ADGB, ADTRP, AFAP1L2, AHDC1, AIG1, AK5, AKAP12, ALKBH8, ALMS1, ANK2, ANO3, ANTXR2, AOAH, AOPEP, APBB2, AQP6, ARHGAP15, ARHGAP18, ATP10B, ATP9A, ATRNL1, ATXN1, B4GALT6, BANK1, BCL2L11, BLOC1S5, BMAL2, BRD4, BRD7, C13orf42, C8B, CACNA1C, CACNA1E, CAPN9, CARMIL1, CCDC3, CCDC88B, CDC7, CDH23, CDH4, CDHR3, CDK2AP1, CDYL2, CEMIP2, CFL1, CHD7, CHD8, CHMP4B, CLIC6, CLIP1, CNOT3, CNTNAP2, COL22A1, COL28A1, COL4A3, COL5A1, COL5A2, COL9A2, COMMD1, COMMD2, COPZ1, CREB5, CRPPA, CRTAC1, CSGALNACT1, CSMD1, CSNK1E, CTNNA2, CXCL12, DAAM2, DCC, DCHS2, DDAH1, DGKB, DGKH, DIAPH3, DIPK1C, DLC1, DLG1, DLG2, DLGAP1, DNAH9, DNASE1L3, DPP6, DPY19L3, DSCAML1, DZANK1, EBF1, ECT2L, EIF2B5, ELMO1, EMC1, EME1, ENPEP, ENTPD1, EPB41L4B, EPHA10, EPHB1, ERGIC1, EYA1, EYS, FAM124B, FBXL7, FBXO31, FGD3, FGF14, FHIT, FNDC1, FOXF2, FRMD4A, GALNS, GALNT14, GALNT16, GALP, GAREM1, GLIS3, GM2A, GP2, GPA33, GPC6, GRID1, GRIK2, GRIN1, H1-8, HARS1, HARS2, HBG2, HDAC4, HDGF, HEBP1, HNRNPR, HPSE2, HS3ST4, HTR4, IFT122, IL26, INPP5D, ITGAE, ITGB1, KCNE4, KCNH5, KCNMA1, KCTD7, KDM4B, KHDRBS3, KIAA1549, KIF26B, KIZ, KLK12, KRT15, LAMA2, LAMB1, LBP, LDB2, LEMD1, LGR6, LINGO2, LMBRD1, LMO2, LPIN1, LRRC59, LSAMP, LUZP2, MAN1A1, MAP2K4, MAP3K21, MARK3, MARK4, MB21D2, MBD4, MBTPS1, MCF2L, METTL3, MFAP3L, MGAT5, MIPOL1, MITF, MKX, MMP17, MOGAT1, MPHOSPH9, MPPE1, MROH8, MRPL27, MRPS22, MTMR14, MTRFR, MUS81, MYH11, MYO3B, MYO5B, NAA60, NAALADL2, NAPB, NAV3, NCKAP5, NDE1, NDRG2, NEBL, NEDD9, NETO1, NFILZ, NLRP3, NOL10, NPAS3, NR3C2, NSG2, NSMCE4A, NUP88, OAF, ODAD2, OLFM3, OPCML, OR5AU1, OR5V1, OSBPL6, PAK4, PAPPA2, PATL2, PCED1B, PDE3A, PDE4D, PDE8B, PDHB, PDIA5, PHLDB2, PIAS1, PLAGL1, PLCB1, PLCH2, PLCXD2, PLXNA4, PLXND1, PNP, POLR2M, POPDC3, POSTN, PPP2R2A, PPT2, PRCC, PRIMA1, PRKAG2, PRKCQ, PRRT1, PSME4, PTPRD, PTPRG, PXK, RAB2B, RAB7A, RABEP1, RABGEF1, RACGAP1, RAI1, RAPGEF4, RASGRF2, RBFOX1, RBMS3, RCSD1, RELN, RGS6, RGS7, RGS7BP, RHO, RIN2, RNASE13, RNF11, RNF157, ROBO2, RORA, ROS1, RPN2, RTN1, RUNX1, RUNX2, RYR3, SALL2, SCFD2, SDK1, SDK2, SEMA6D, SESTD1, SGCZ, SH3GL3, SHC3, SLAMF1, SLC17A1, SLC25A26, SLC25A48, SLC37A3, SLC7A11, SLC9C2, SLCO6A1, SNCB, SNX32, SPHKAP, SPNS3, SPRING1, SPTAN1, SSBP1, SSH1, ST8SIA1, STAU2, STK4, STRIP1, STUM, SULT2B1, SUPT3H, SUPT4H1, TAF3, TAF5, TCAIM, TEF, THSD4, TICRR, TMEM132B, TMEM132C, TMEM232, TMEM248, TNK2, TNR, TNS3, TOPAZ1, TOX4, TPO, TPPP2, TPST1, TRDN, TRHDE, TRMT11, TSC22D1, TSHZ2, TTC39A, TTN, UBASH3A, UBE2D2, UBR4, UNC5C, UNC79, URAD, USH2A, USP40, USP46, VSTM1, VWA2, VWA8, WDFY2, WDR64, XDH, XIRP2, XYLT1, ZBTB20, ZKSCAN4, ZMAT2, ZNF236, ZNF343, ZNF551, ZNF804A

Column: pone.0291311.s011.csv--Gene_within_50kb
Caption: 1,109 SNPs were associated (**S5 Table**)  Summary of regression analysis of SNP microbial translocation markers in plasma.This table includes genes nearest to SNPs.(CSV)  Click here for additional data file
Genes (292): ABCB5, ABR, ADGRL3, ADGRV1, AGPAT3, AHDC1, AHNAK, AKAP11, AKIRIN2, ALDH1A2, ALMS1, ANK3, ANKRD10, ANKS1B, ARHGAP44, ARL13B, ARMC12, ARMC8, ARMH4, ARPP21, ASIC2, ATP8A2, AVEN, B4GALT4, BASP1, BBS9, BCAS4, BCO1, BRMS1L, BRPF3, C17orf67, C1QTNF7, C4orf46, C9orf153, CA5A, CACNA2D1, CADPS, CALD1, CAMTA1, CAND2, CAP2, CAPN13, CAPSL, CASZ1, CATSPERD, CCNG2, CDH4, CDHR3, CDK15, CELF2, CELF4, CEP20, CFAP61, CHRM3, CIDEC, CLDN14, CLPSL1, CNTN6, CNTNAP2, CNTNAP4, COL11A1, COL26A1, COL5A1, CORO2A, CPNE4, CREM, CRY2, CTNNA2, CTNNA3, CTSO, CUL2, CUX1, CYP26B1, CYTH4, DAB1, DCDC1, DCDC2, DGKB, DGLUCY, DHX15, DISP3, DLG2, DLGAP1, DLGAP3, DPP10, DYNC1I1, DYSF, EFNB2, EIF2B5, EMID1, ENTREP2, EPB41L1, EPCAM, EPS8, EVPL, FBXL17, FHIT, FIG4, FIGN, FMN2, FOXN3, FREM1, FRMD4A, FRMD6, FSTL4, GALNT18, GALNTL6, GCK, GCNT2, GFRAL, GLDC, GLI2, GLIS3, GNG12, GNG2, GRIK1, GRM5, GRXCR1, HDAC7, HOXB1, HOXB2, HS3ST4, HTR1E, IL17RE, ILRUN, IRAG1, IRF2BPL, ITPR2, JAGN1, KATNBL1, KAZN, KDM5B, KIAA0513, KIAA1549, KIF16B, KIN, KLF12, KLRG2, KRT6A, LBP, LDLRAD4, LIN54, LINGO2, LSAMP, MACROD2, MCTP2, MED12L, MKLN1, MMAA, MPPED2, MREG, MRPL13, MSH2, MTBP, MTUS1, MYH10, MYO10, MYO3B, NDEL1, NDRG2, NEK9, NEO1, NFRKB, NKAIN3, NLRP13, NOS1AP, NPAS3, NPHS2, NRXN1, NSMCE1, NT5E, NTM, NTNG1, NTRK3, NUFIP1, NXPH1, OXR1, PARVA, PDE3A, PDK1, PDZD2, PGGT1B, PHACTR3, PHGDH, PIK3C2G, PLD5, PLPPR5, PMPCA, POLR2M, PPIB, PPM1L, PPP1R2, PRIMA1, PRKCA, PRKCB, PRKCE, PRKG1, PRKN, PTGS1, PTPN14, PTPRG, PTPRK, PTPRM, PTPRO, RAD51B, RALGAPA1, RBFOX1, RBMS2, RCAN1, RGS7BP, RNF150, ROBO2, ROR1, RPF1, RPS6KA2, RYR2, RYR3, SEMA3A, SERPINA12, SERPINA5, SERPINB6, SFMBT2, SGCZ, SH2D3A, SH3TC2, SHOC1, SHQ1, SHROOM3, SLA2, SLC17A1, SLC17A3, SLC24A2, SLC29A3, SLC2A9, SLC35E3, SLC38A1, SLC38A7, SLC39A11, SLC39A14, SLC7A1, SLCO3A1, SMG7, SNCAIP, SNTG2, SNX16, SORCS2, SPAG16, SPATA1, SPCS3, SPRED1, SRPK1, SSBP3, STAC, STK4, STPG2, SUMF1, SVOP, SYNE1, SYNE3, SYNGR1, SYPL1, SYT2, TAFA4, TBC1D1, TEAD1, THRB, THSD4, TMTC1, TNS4, TPM4, TRANK1, TRAPPC10, TTLL3, TVP23A, TXNDC16, UBXN11, UNC13C, UPB1, URB1, UTP23, VAX1, VIT, VPREB3, VPS8, VSTM1, WASHC5, WSCD1, XPNPEP1, ZBTB44, ZNF180, ZNF804B, ZNF827
